Paper: PMC4214635 (part 1 of 5)
Gene lists read by software from the paper's tables and supplementary files (Rummagene). Names were converted to human gene symbols, whatever the organism studied; row order is not kept.

Column: pgen.1004772.s003.xlsx-Table_S2-GENE
Caption: bold and known and candidate ID genes reported with predicted-damaging DNMs from other studies (**Table S2**)  Genes included in the physical protein-protein interaction network analysis.(XLSX)  Click here for additional data file
Genes (112): PPP2R2B KCNQ3 WAC GABRB3 ALG13 YY1 MED13L SATB2 SMC1A CDKL5 RAI1 PDHA1 EEF1A2 STAG1 SLC6A1 ADNP PHACTR1 SET KIF5C BRD3 POGZ EHMT1 GIT1 CACNG2 HIVEP2 GFPT2 FOXG1 STXBP1 PHIP CERT1 KCNA1 HDAC4 TRIO WWP2 AGO1 SHANK3 TUBA1A CAMK2G SCN1A CTNNB1 KCNT1 PPP1CB GABRA1 DNM1 NANS RYR2 TANC2 BCORL1 SPTAN1 CHMP2A INTS13 NEDD4L LRP2 APPL2 SCN8A PROX2 GRIA1 VIPR1 MECP2 HNRNPU IQSEC2 NAA10 RAB39B MAST1 EPB41L1 ASH1L CHD2 ANK3 KANSL2 ZBTB18 WDR45 TNPO2 MTF1 KCNQ2 R3HDM1 CIC GRIN2A NACC1 SCN2A CACNA1A MTUS1 CUX2 LRP1 KCNH1 DEAF1 DYNC1H1 SYNGAP1 SETBP1 MYT1L SLC6A8 SETD5 WDR33 MBD5 KIF1A GRIN1 GATAD2B SYNCRIP TBR1 EGR1 PPP2R5D FLNA DDX3X VPS4A MAPKBP1 TCF4 NGFR MTOR ZMYM6 DCX ARID1B GRIN2B MYH10

Column: pgen.1004772.s002.xlsx-Table_S1-Unnamed_6
Caption: of these as de novo and 2 as inherited from one of the parents (**Table S1**)  Confirmed DNMs identified in this study.(XLSX)  Click here for additional data file
Genes (80): CHMP2A ADGB TMEM260 TPM2 FXYD2 EGR1 WDR87 MAPKBP1 RYR2 CHD2 PDCD11 URB1 FBXO28 EFHD2 ADGRA2 DENND4C WAC AGO1 ACHE NANS TP53INP2 CAPRIN2 GABRB3 CHRNA1 TLK2 CYP51A1 STXBP5 AK7 MBD5 RNF41 AGBL5 PPP1CB CTSL TCF20 STK24 CCDC78 PLXNB2 AP2M1 KRTAP19-1 R3HDM1 SET RTTN KCNH1 VPS4A REV3L MYH10 PAMR1 CERT1 SLC6A5 FOXG1 LDLRAD3 SLC27A2 RAI1 WDR33 TMEM39B CDC42BPB MED13L BCORL1 RNF220 PAIP1 SPOCD1 GATAD2B HNRNPU WDR45 VIPR1 SETBP1 PPP2R2B RBM20 KCNG2 TCF4 MTUS1 GTF2IRD1 GRIN2B MYOM3 LAMB1 ARID1B DNAAF2 TBR1 ETF1 GIT1

Column: pgen.1004772.s004.xlsx-1_1-Gene_symbol
Caption: genes associated with autosomal recessive or X-linked forms of ID, epilepsy or ASD (see **Table S3**)  Inherited rare variations identified in the 41 probands of this study.(XLSX)  Click here for additional data file
Genes (419): BTN2A1 NCKAP5 IL16 CITED4 CD1B PDS5B KCNH1 PGLS ZKSCAN5 FHDC1 TIAM1 NECAP1 TG MSH2 FTO UGT2B7 RNF146 LRWD1 CKAP2L BRD1 CENPE TRMT10B TSHZ3 ANKK1 REXO1 AP1M2 TNIP3 MET TAS2R38 APOL2 RPS6KA1 RNF149 SPEG CPPED1 FAM110A PRR35 TUBB6 INSL4 LAMB2 PIK3IP1 ANK3 SKIDA1 PLEKHG2 REST AKAP3 SLIT3 KMT2C ALAS2 MYH14 TC2N SULF1 MUC12 ST14 SLC7A8 LAMC3 STARD8 SLC14A1 INSL3 COL5A1 TGFB3 SNX17 SLCO3A1 ADGRF3 DMBT1 PHRF1 BOC DLGAP1 PPIL1 ZP1 SPATA24 DENND4C NDOR1 ARHGEF40 ARFGEF3 ABCB4 SNRNP40 PIGT HIC1 ADD1 NOS2 DSCAM ZNF2 FRAT1 CALHM2 NADK SPATA16 KRABD2 RPAP1 NEDD9 IL17RA MYH6 CACNA1I TTLL6 MTSS2 HOXB2 DDHD2 BBX NEU4 COL14A1 FAM161A FEZ1 MAGEB16 ASCL1 ITPR1 TECPR1 TLX3 CAPN13 NOL9 VIPR1 ARHGAP4 PDZD11 IGSF21 PTPRM DMAC2 OLFML2B TMPRSS7 HPS3 TECRL GATB CORO2B SMCO2 OPLAH PAFAH1B3 SON SLK BARHL2 TMEM131L MOXD1 RAD51C PSD4 CLVS2 SPNS1 PPP1R3A PKD2L1 C9 CCDC78 CHPT1 CEP57L1 PIF1 CCDC18 P3H1 NUP210 RASAL3 GRIN3A KIF26A SEC24A WAPL MYRF DTHD1 FBXL3 RTL1 FBXL6 OR5A2 LAPTM4B LIPC ZNF469 PAK4 ESPNL SLTM CUBN ANKZF1 TMTC4 CES2 UIMC1 SCN7A TAAR9 MAGEA1 ZNF518A CNTNAP4 GFUS INPPL1 BFAR CENPO NPTX2 BAZ2B BRD10 GUCY1A2 EXOC2 WDR17 G2E3 CD5L PARP10 LOXHD1 PLD2 ACP6 IL1R2 BTBD16 EPG5 LIMK1 AMPH SERPINB7 QRSL1 IER5L KIAA1614 SLC25A23 FBH1 SLC2A11 HLCS EXOC3L4 C1QL2 ZDHHC14 ADAMTS18 PEX14 ERN2 LMBR1L GSTA4 LPCAT1 RNF26 DUOX1 LRRC66 VPS13B QRFPR NFASC ZNF200 PRELID2 FIS1 TCHH IL13RA2 RASSF9 PRMT2 IL12RB1 PAPPA2 NOAZFP RFX2 IRS4 ITGAE PTPA P3H3 RUVBL2 PTF1A ACACB LPIN1 TRMT44 RELN PIAS1 ATRX SPMIP4 SFTPC SZT2 SF3B3 DOCK5 TBX5 RAD51AP2 TRAK1 AGBL2 OR4S1 ZNF778 ZPBP2 CLDN3 ALCAM ZNF608 DDX21 PROB1 NLRP2 NKAP ZEB2 CACNA1G DHX30 MYO7B ZBTB4 CPB1 WDR47 UBXN6 OGFOD1 RANBP3L NUP160 SLC17A1 MYO1G EHHADH KRT36 MYH7B COL28A1 SIX5 EPPK1 WDR46 ABCD4 GLS2 ITIH2 BAHD1 TMEM198 EVC MYO15A TMEM184B PFKFB3 SPHK1 FANCD2 CEP152 COL7A1 NRXN2 FCF1 GJD2 RAB26 CEP68 TMCC3 RNF123 TECTA OAT LTBP2 ITGAM PIGR PLB1 ZNF543 AFF1 ADCY3 SLC6A13 MACF1 PIGQ MUC22 CANT1 MATN2 SOX3 FBN3 DMD SLCO5A1 CAMSAP2 GPR151 SRRM2 FOSL1 SURF6 UTP3 ANKDD1A MMP15 WDR6 ATP10B ZNF827 MAN1B1 COL15A1 VGLL4 ZFHX4 LRRC36 TMEM132B ANAPC13 DBX1 WDR24 ARMCX4 XIRP2 STAT5B GRM2 COL17A1 IRAK4 ATP13A5 ZCCHC14 CEACAM5 NKX6-1 SEC16B PWWP3B TIPE3 SIGMAR1 MC1R PUM3 ACAD9 ITGAL GDF7 CD81 CACNA2D1 ABTB3 TTN ZNFX1 CR2 MMUT DMPK TMED3 SALL1 ARFGEF2 TRIM25 ASPG CSMD2 SMURF1 ATP2C1 CYP2U1 MAPT LRP10 NEBL SDC1 ITPRID2 GRK3 COL6A5 OR9A4 SYNE3 WDR31 PLIN1 NACAD ZNF419 DNASE1 PLCD1 TTC17 SLC4A1 TACR1 PPARGC1B DNAH10 YAF2 FRY FAT4 SEC16A C5orf15 EXO1 HHAT ACTN3 NPHP4 DPF1 ATP10A TEP1 PCMTD1 CDKAL1 MTFR2 ZNF808 PKHD1L1 MMRN1 BAG4 TRPM3 A4GNT STOX2 PRTN3 TRIOBP WDR18 MTMR3 HCCS SREBF1 COMMD5

Column: pgen.1004772.s004.xlsx-19_19-Gene_symbol
Genes (431): CD1B TNRC6C ESR1 LMF1 YJEFN3 ITSN2 MAPK8IP3 ERC2 PPP1R13B COL16A1 STX4 DEF8 TENM1 SGSM2 MICAL3 GPR78 CBFA2T3 DHX8 SH3RF3 PBX4 CFAP144 LRP1B GLRA2 FBN3 ABHD18 SMAD9 TRPC5 SNAI2 C12orf56 HIRA JAG2 FBXO46 CUL7 SKIDA1 JARID2 NSMCE4A EFHC1 PKP2 PRSS50 FAAP100 NOM1 NBEAL1 KL REV3L ABCA4 WDR3 OR6C3 KRTAP24-1 ATG2A MKI67 KDM3A CSPG4 VCL POLR2E RAB11FIP1 PLCG2 COL14A1 ZGLP1 SETD1A TNC KRT40 DYTN EXO1 GPS1 NCS1 DCBLD2 SYCP2 WDR75 SLC19A3 PAMR1 ATRIP VPS72 TMEM170A DENND4B MAST4 CDH26 CPA4 SPOCD1 MUC2 SLC5A12 P4HA1 MCM3AP GAK ZNF274 NQO1 AACS INPP4B CFD LIMS2 PKD1L2 TLN2 ZNF567 RYR3 CORO1B LIPN VMA12 VCAM1 PIWIL3 USH1C VPS13A DLL4 RIMS1 BNIP5 PARL CCDC158 MYO18B HSH2D PLEKHM2 CEP290 TTBK1 ADAMTS10 DNAAF11 HRH1 IKBKB NXPE2 NEB XRCC1 CDK13 ZNF492 CCDC18 MYH11 OASL TRAF4 MCM2 TUBGCP6 FBXW5 NRIP3 PLEC UNC13B DCHS1 BNIP1 KIF21B ABCA13 POM121C PRKG2 KCNA10 IL1RAP MLLT1 KCNA3 API5 NUP153 CHRM4 MMP2 PURA MCMDC2 TSEN2 NPTXR FBXO27 ZFPM2 NUBP1 CGN ZBTB10 DPH6 RRAGB SPOCK1 SMOC1 NAGLU MDN1 ZNF292 FTMT MLH3 ZNF81 DSG2 DICER1 ZNF391 POLH SMUG1 MYO18A ZFHX4 RYR2 DPP6 TTLL2 GANC GATAD1 ADAD2 ADAR DLEC1 JAML CLCA4 MAP7D1 P2RX1 MEF2A IMMT PHF12 DYSF IGSF5 BBS9 WDR27 CATIP EPHA7 IQGAP3 ELMO2 CGAS PARS2 PTPRT RET SRMS PIEZO2 ZFYVE28 PTPRB SYT12 CHRNB4 DISP3 RAB5A CTNS CAPN1 ERVMER34-1 KRABD5 THOP1 TSHZ3 FANCM ZNF485 NPR1 CXCL5 DDX3X LZTR1 ZNF532 RAI1 SETD9 PIK3CG KCNT1 THBS1 OR4Q3 RANBP2 ADAM28 APOB ADA2 KIF1A PCNT ARSF INSL4 CEP350 PCDHB1 LIMK2 TSC2 CDAN1 AVPR1A ITGA2 MOGAT2 CREB3L2 FGB TERT ADGRA2 ABCB6 ZNF273 ZAN PXDN PLXND1 PKHD1 KCNN1 SIPA1L1 PREX2 TTLL13 IGFN1 ZNF646 ZAP70 IKBIP DHX30 CNGA3 FLT1 SLC45A1 ACOXL MLXIPL NOTCH3 COL6A2 UAP1L1 DNAJC13 MYO1F ABCC11 PTPN23 MARF1 DRAXIN WNT4 FHL2 PKDREJ OR56A5 LGALSL GRM6 KIF2A EXOSC9 FBH1 CHRM1 MERTK EHBP1 TFE3 IL33 JPH3 SACS MSL2 CRADD NPFFR2 OR12D2 MRE11 SEMA3F ATP6V0D2 DNAH14 MROH8 COBL KCNA1 ARAP3 FAM186A CCDC85C CERT1 ATN1 DNAH2 TOP3A KIF13A CER1 GRIA3 STIP1 SLITRK3 ABCG2 TRPC3 CFAP96 RTL9 TPO ITIH6 ASCL1 UBASH3B SLC26A9 POPDC1 ARHGAP33 EPHA3 SIGLECL1 ETV2 PTPRG SLC28A3 TRPV4 H1-6 RBM12B SESN3 SALL3 FN1 KAT6A ITGAD POF1B ABL2 SHOC1 CDH5 SEMA4C TCF21 GPR88 RFX7 SYNRG RHOBTB2 GFRAL VEGFC CD244 PCDH20 UCP3 CEP70 CDH4 PADI2 ADGRG3 TRPT1 TEP1 SAP130 KPNA1 ZNF79 MAP1S DOCK4 PIGR SLAMF9 MUC17 KLK11 KLHDC7A BAHCC1 NPAS1 ABI1 FAM20A ANO10 HSF4 PPP1R9A COLEC11 GLB1L3 TIAM2 PRUNE2 DNAH12 FCGBP FGF22 ALS2CL RTKN HECW2 TELO2 TIPE3 OSCAR GEMIN4 TACC2 SEMA6B GPR137 ZNF414 CR1 DACT3 XIRP2 ATG2B MAST3 IL23R SERPINF1 ASPG DNAJA2 PTPRQ GRIN3A PRDM1 SEC23IP PLCL1 FAM47C RBSN RIOK1 C9 SLC6A7 PTPRK NCOR2 MYO10 TMEM151B SYNM ATM SHISA3 PIEZO1 SCAF4 CYP4A11 PAK1 PNISR HNRNPA0 REX1BD ZBTB24 CCR5 ASB10 R3HCC1 TDRD7 RUNX2 DIP2C

Column: pgen.1004772.s004.xlsx-79_65-Gene_symbol
Genes (384): PLEC HAVCR1 NEB ATP1A2 TXNRD1 POC5 KCNU1 TMPRSS2 NFAM1 INPPL1 DNAH17 SLC3A1 NOXA1 TRRAP VARS1 NDST3 DOP1B LAMA5 C16orf89 CR2 OSBPL1A DYTN GGA2 PARP4 ZNF821 GPRC5C DCAF6 CDKL1 NSUN7 TRAPPC10 CELSR3 ATP6V1H NELFE KRT4 ZNF341 APAF1 S1PR3 LRP2 CHST2 CHRM1 WIPI1 ULK4 CCDC190 SLC1A2 MARK1 CFAP20DC UGT2B17 PLAT ZNF827 ADH1B BRD10 DCHS1 SHOC1 HHIPL1 MYO15A SMG8 UNC45A RNPEPL1 AKAP13 CCDC170 KLKB1 GOLM2 KLHL36 P3H1 NLRP2 MAGEC1 SEC22C SLC6A19 SRFBP1 ZNF469 CEP164 ACCS MRE11 AKAP12 ARHGAP35 GPR142 ULBP3 FAH INTS9 CARNS1 F7 ZNF707 WAPL VANGL1 KIAA1210 SYNJ1 ENTREP1 TBL3 COL22A1 POLD1 TOP3A GBA3 OBSL1 ADAM20 LRGUK TSR1 MAP3K19 APOL3 MTBP PML HK1 GTF2H4 GPR158 PRSS12 ST18 KIF18B KLF17 TIPE3 PPM1H DLG5 MAPK7 ZNF607 PRR19 PAQR5 TIGD2 IL15 SHANK1 CELSR1 TXNRD2 NID1 ZFAND1 CABLES2 TRMT1 THOC6 DNHD1 TCERG1L PTGFRN HOMER3 BCAS3 MYPN U2SURP VPS13B PRKCI ZDHHC22 SOCS6 AEN MCF2L SMPD3 ZFHX3 LRRC14B PTP4A3 LMLN PTGIS ARHGAP18 GAPDHS GP6 CIP2A MCOLN1 MX1 UNK HAPLN3 PTPRF TRAPPC11 CACNA1E DACT1 ZWILCH IL18 GOLGA6L1 SREBF1 WDR59 N4BP2 FAM20A KCNS1 TRIM62 DCHS2 CHD6 NCAM1 PHRF1 MAST2 ZNF318 MRPS9 XXYLT1 GLT8D1 CDHR5 FGF4 BCL9 PPFIBP2 SERPINB4 CYP7A1 RPAP1 TNRC18 FBXL17 KIRREL3 LDHC PRDM16 RCAN1 IQGAP3 ESYT1 MAML1 CHST3 CDYL2 CNOT12 ACP3 ALAD ATP6V0A1 GREB1 SCOC USH2A MLN GLDC COQ8A ARVCF KANSL1L TMED8 CERS3 GAS2L3 PTDSS2 ARMC3 ENPEP SERPINI2 CNTN5 MUC5B RBL1 CLCNKB SPATA31D1 FBXO11 SETDB1 BEND4 PLCB1 PLIN4 RPAP3 AKIRIN2 SALL1 LAMC1 AACS AIRE HECA TMEM86A KIF7 ATPAF1 MICAL3 TNFAIP2 GPR137B HTT PACSIN1 CASKIN2 TNIP3 PCYT2 MYO1C CA9 EEA1 PLEKHM2 CSF2RB DNAJC28 SLC5A9 MCM5 SDK1 TIMCC CENPT TRMT5 C6orf15 IGSF9 GRM4 TMEM140 ELF2 C7orf57 MYH6 ASTN2 GIT1 ZCCHC10 MAS1L SLC38A10 TMEM150A OBSCN C12orf56 PLOD1 DNAH1 LARP7 TANC2 CFAP46 CLK3 IL12RB2 SEC16A NAALADL2 MBIP VCAN OPN4 HUWE1 KLF4 CLCC1 MIGA2 APOH FCGBP SIGLEC1 PROM1 COPS3 MUC16 CDHR2 HLA-DOB PGBD4 NINJ2 CNTN6 EP400 TYR CNMD SRRM1 SALL4 ABTB3 SMTN TMEM181 BOC LHX3 STAU1 GRXCR2 PCM1 DMBX1 IDI2 NSMAF HACL2 SCLT1 HELZ2 VEZF1 MCHR2 NAXD BRME1 GSG1L INHBB SEMA3B SORL1 ARAP3 SP140L TXNDC16 RAB11FIP2 ACSL6 NEBL TG KRT36 FBXO9 IRAK1 TMEM158 DIPK1C PKHD1 PALD1 SPATA31H1 ZNF215 GOLM1 EVC2 COL6A3 TUFT1 VRK2 PSEN2 MIS18BP1 LARS1 TBC1D24 C1orf94 MAB21L4 WDR90 TENT5A AARS1 FBN3 CADPS2 AFF4 MMP21 SCN9A MYO7A WDR6 STARD9 STK36 ARL14EP ATP12A CACNA2D2 FBN2 ZXDA ZNF536 AP2A2 ABCA8 TAS1R3 GRINA CNTN2 NLRP13 NDOR1 INTU GRIK5 TPRN SEMA6D EML1 PTPRT RBBP8 TSPAN31 MYH7B LRRC66 LONRF2 TAX1BP1 KEL

Column: pgen.1004772.s004.xlsx-115_81-Gene_symbol
Genes (369): UNC13D GEN1 S100A7A SIX5 TMEM156 RBBP6 EFHB LGR4 CACNB2 ZNF154 ACTN3 ALYREF SLMAP AURKB DSPP UGGT2 MMUT SRPK1 CASC3 LRFN2 MRPL13 GRIN3B NCOA1 SQOR MUC5B FBXO9 ACTBL2 DNAH5 EDF1 ATP2B4 INTS9 PLXNA4 PAXX ALMS1 KCNIP3 ELF1 SENP1 SPTA1 TMT1B DSP CABIN1 JARID2 ACSM5 NRP2 QRICH2 MAP3K15 ABCA9 ZBTB43 RGS12 ABCC8 CDH12 FRYL CNTN2 ZNF197 MEGF8 SBNO2 TNXB AGRN USP7 DNAH3 PAK6 ACTL8 ANO9 TRAP1 MICA KRTAP19-6 MAP3K1 KCNQ1 ZNF333 KNDC1 DACH1 NAIF1 UTS2 HSPA4L CSF1R PLK4 CCDC92 CD320 AKAP9 BTG1 DLG5 DYNC2H1 PDCD6IP OR52N4 DLEC1 ERI1 ABRACL USP45 TENT5A PLXNB1 PTPN21 MDFIC GABBR1 ZNF454 DRD4 SEMA7A ENTPD8 ERGIC1 RPAP1 ANKAR MUC6 NSUN2 CCT5 ZNF716 CACNA2D1 CEP170B STARD3 FOXP1 ADAM21 PPIL6 CFAP61 ZNF469 GARRE1 EXD3 CHRNE EYA2 LTBR AKNA CELSR3 HSPG2 ADGRD1 NARS1 NOSTRIN FURIN NFATC3 OR6Y1 DMBT1 CAPN1 UBE2M TSPAN32 ATP1A2 FAT1 DPH6 SAMD3 HEY2 SOX11 DMD CMIP ZBED8 KIFC3 ENO4 ATP8B4 PLEKHF1 ARHGAP31 BLVRB HAUS5 MMP25 ASXL2 AMZ1 CACNA1I GAS2L2 TRIM31 NPY2R KAT6A TNFSF11 MOK CTRB2 STK11 ZDHHC7 UBAP1L POLB SERPINA1 MAP3K6 OBSCN PLCE1 TNS4 TACC2 WASHC4 PGLYRP3 FABP9 MYOM2 TBCD URB1 RFTN2 ZNF273 CSMD3 ZNF460 DOCK9 EXO1 PARD3B GPRIN3 INTS1 PCYT1A GRIK4 GMNC SLC35H1 SPEG LRRD1 CELA3B NLRC3 LOXL2 PTPRT APCS RXRG MFAP5 COL9A1 MAP4K3 BOC SCN11A LMTK2 TSR2 SH3RF1 SLC24A3 NT5C3B PRUNE2 PIAS4 SLC28A3 LAMA1 PTPRB MYF5 CAPN5 NUMA1 ATAD5 TRIM46 IL12RB1 LMOD3 OLFML2B TRIM15 EIF3A TNS3 PFKP TMEM102 SGO2 PLRG1 PF4 MYO1C KDM4A USP2 BORCS6 CYP26C1 CELF5 ACHE TTN GKAP1 MYO15A GLMN DAB2IP ANKRD13B PTPRD KDM5B PTPN18 LRIG3 LENG1 LCT EPB41L2 MYH7B ZDHHC5 ZNF292 NKX2-3 TGM5 SLCO2A1 SAXO4 S1PR4 RHOD SMURF1 DNHD1 DIPK1C NFE2L1 SCRIB ZNF106 LILRA2 SGCZ GFAP HK2 MTMR4 C4BPA NEB SF3B1 TIFA RUSC1 GLI2 ADAMTS19 DNAH17 MTUS1 TENM3 MYCBP2 APAF1 CNOT12 SCUBE1 RNF19A EPB42 ATP10A OLFML3 THADA RAG1 MRNIP OR52K1 C9 TMEM203 KIF19 ADAMTS2 ENO3 PDZD2 IGDCC4 RALGAPA1 GASK1B DNAJC14 FBLN7 ASXL1 DUSP10 TMEM209 ZNF433 SHANK2 OR4A5 INAFM1 GLB1L2 ZNF680 ELP6 SLAMF8 OPTN LIN37 DNAH10 ZNF547 PFAS SASH1 COL20A1 NUBP2 NPAS3 NIPAL1 C6orf132 METTL24 CRACDL LILRA6 KRT8 TMC4 AOX1 TM2D3 AGBL5 CALML5 LYG1 CCL5 PIEZO1 NABP1 DAZL PRPSAP2 CTR9 FOXE3 DNAH9 RIN2 SRRM1 H2AX CYP27C1 PKMYT1 CEP295 OR10H2 NGFR ARHGAP42 NRCAM HP1BP3 LRRFIP1 LRRC4B RNF213 USP42 DRC11 CCDC51 POTEE TMEM11 COL18A1 KCNT1 VANGL1 ATP11A CR2 ACKR1 CPE CARNS1 COL7A1 SLC34A3 SHANK3 FGFBP3

Column: pgen.1004772.s004.xlsx-121_83-Gene_symbol
Genes (372): AFAP1 PLB1 CDCP1 DYNC1LI1 LIMA1 RTF1 SKIDA1 DNAH12 INTS12 TRDN ZNF749 SEMG2 C1orf216 ACAN ZFHX4 CCDC33 OR5D16 GRIK4 TRIM62 UBN1 C10orf88 MCHR1 PTER DOCK11 ZDBF2 PRRT3 SAMD11 TTF1 ZXDA PLEKHG2 ATP11A ATP10B TRIM27 MYF5 TMEM89 TFRC ARFGEF1 RASGRF2 ERCC2 NUDT1 HSD17B3 BMP2 ADAM11 GFOD1 PHEX TMPRSS15 FBXW8 C2orf76 FCHO1 P2RX3 MGST2 TBPL2 SLC2A14 ZFHX3 DNAH9 ADAM12 FAM184B DNAH3 COL6A2 MTMR6 ZBTB48 DEUP1 TASOR BAHCC1 VILL MTCL1 BEST3 FSCB SLC25A20 JAK3 LRRC55 NOM1 SDAD1 TMPRSS9 SMG8 LTBP4 AR HDLBP SEMA4B PSG11 HIVEP2 CASKIN2 PGM1 ABHD12 CCDC85C E2F8 DDX4 TRIOBP PLCE1 FLNA RGL3 DYSF RAX ZDHHC5 SIPA1 SPTBN5 FHIP2A ESRP2 SLC29A4 R3HCC1 TTN RGS16 NFKBIA IL4R CNGB3 NDRG4 IGSF22 EPAS1 NAV3 TBC1D1 LMAN2L TBL3 EHD2 FER1L6 LRRC25 CR2 FAM3A ESPN KBTBD4 USH2A PKD1 NFKBIZ DENND4C AGT APOBEC3G NLRC5 ZNF831 RPUSD1 INTS1 WNK1 SBSN TMEM67 LGR5 AKAP11 RANBP10 FHIP1B KIF1A H2BC21 APBA2 IGFN1 NOCT HNF1B NOP53 OTUD1 GATA6 SCYL1 SPEF2 CNTNAP5 C3orf52 SLIT3 TRPM1 ANK3 GAA DGKQ TLR3 FAM114A1 ZSCAN25 GALR3 CHFR EVPL CACNB2 PYGO2 STXBP5 P4HA3 SON TMEM40 GRAP2 WDR13 SOCS6 ASB14 RRAGD RECQL GOT1 MROH9 TNFRSF11B VWA5B1 MRPL49 MYO1A MEGF8 INTS8 GCN1 CACNA1H CNTN6 GLYAT KDM2B LMTK1 RHOT2 XPNPEP1 UBR4 GPR180 NBN ASAH1 PPARGC1A MDH2 VAPB PLEKHG4B PLPPR4 HOMER3 DCST2 RNASEH1 SYNE1 UGGT1 SLCO6A1 NAA35 SPEM2 ACBD5 CACNA1S CBX4 RP1L1 HDAC7 EPB41L4A FREM3 RAB3C DTX3L CHTF18 COMP GOLGB1 LYN REV3L NOL12 CATSPERT GPNMB NOL3 ZNF99 ELFN2 VPREB3 TMEM8B RIF1 EPB41L3 ZNF234 FAR1 ADD2 MAGEB2 ALS2 CFAP43 FGD3 BICRA PNPLA7 DNHD1 ADAMTS12 WT1 ODF1 ERICH3 LRRC36 SDK1 TRIM5 ARHGAP31 ICE2 MGAT4C INTS7 CDHR1 CCR3 AKAP7 MEGF10 ZIC3 SGSM2 PRPF18 ADNP SKIC8 GASK1B POGLUT3 ANKRD33 ZCCHC8 TBC1D25 OR4N4 KRT85 CCDC27 ALG10B CTNNA1 ZNF793 CARMIL3 LINGO2 ZNF589 KRTAP25-1 DIP2C MCPH1 CYLC2 SCN9A PLA2G4C HERC6 CIBAR2 TCP1 MYCBP2 GLI3 LONRF2 HMMR OR6C3 ZBTB10 C6orf15 SLC4A3 THBS3 PTPRH CHRM5 MYO9A EMC8 DLG5 OR6N1 RXRA TNK2 GATA2 WRN ZNF541 CSGALNACT1 AHNAK URB1 APOL2 ESCO1 EXOC1 ABHD4 IGFL2 ZNF467 TSR1 DLEC1 TXNRD1 PTX4 PRLR ERICH6 THBS2 RYR3 MAML2 CLCN6 TYSND1 DNAJC3 CCDC88C SLCO1A2 ZNF620 ZG16B PCDHB9 NSA2 SPAG17 TRPM5 DNAJB6 FCN3 NKX2-6 KIAA0232 LRIG2 PTPRB CFAP65 RORA CCDC66 MRFAP1 CES2 OTOF TRAPPC9 SSC5D ERF ABCA2 TPGS2 IL32 SEMA4F IGSF10 GPD1 RHOD AZIN1 CEACAM3 ZNF79 DUSP16 CPTP UNC80 SGK1 TOMM7 AGRN ADAMTS20 LCE1F RIPOR1 ANKRD26 UTRN NGLY1 ENOSF1 GDI1 CNGB1 NLRX1

Column: pgen.1004772.s004.xlsx-143_91-Gene_symbol
Genes (341): DCLK3 ZDHHC15 OR10T2 WNK1 RNASE3 PUM1 SEC14L5 THRA OBSCN ZFAT TLN2 TRIOBP CKAP2 PTPRD DPYSL2 TRAPPC9 MMP28 KMT2E PSMD5 RORC CCDC90B CKAP4 MUC4 SNX32 OR4A5 NCAPH2 GSN CENPH ENTPD5 MOCS1 FAT3 NT5C3B CASP10 QPCT ARSF CRLF3 GCNT3 NLRP13 RANBP2 CD163L1 KRT40 SCYL1 MSH2 CNOT10 RGS19 ADAMTS12 TUBGCP2 NKTR EMSY PRX MYO7B YTHDF1 FAM149A OR6B3 CUL7 OLFML2A CD101 MAST2 MYO5A FARP1 OR56A5 DIPK1C MIDEAS VNN2 NBAS KIAA0319 HACL1 SERPINB2 ASTN2 SON LGALS14 UNC5A ZNF213 SPATA2L BRCA2 ACSM6 PLEKHA6 NELFA ANKRD26 FOXF2 ALAS2 POLL UHRF1 WIPF2 FAT2 CDKL1 CAPN7 FLNC SCN5A MYO5C DHCR24 IGSF22 ZNF687 AOC3 ANKS1A DNAJC18 TAPBPL S1PR3 RIMOC1 MAP3K19 ADGRB1 CLIP1 GGT7 OR1Q1 ZNF692 PATZ1 ZNF106 ABCB8 MS4A3 SYNE1 TMEM63A LRBA LRRN2 AGT DDX5 EPHA3 ZNF44 NRCAM XPNPEP2 DNAH2 SPINK4 KRTAP5-7 CCDC146 CLDN9 TBC1D1 MTUS2 UPF3A SEMA3C CLDN4 GNAS BTD ALG6 DSG1 SIM1 VPS8 HAUS3 AVL9 ASXL3 TRIM71 BPIFA3 LRRC32 ASPNAT CD207 SP140 FAM227B PCNT BICD1 PLG PSME4 ABI3 PPP1R16B SERPINA4 KRT26 IL11 NQO2 TSC2 ZNF135 FAM184B ESCO2 NEB DDX31 FAM161A KRTAP29-1 NEU4 CARMIL2 ATM ANKFY1 LILRB4 PLPP1 KBTBD2 TUBGCP6 AURKA LOXHD1 OAT GPR26 FAM20A PDE1A CAGE1 BLTP2 GRIN3B ADAMTS10 PLPBP CCDC9 AMZ1 NPHS1 CIMIP2B NAPSA EIF6 NRXN1 SORCS2 LILRA5 HECW1 MYEOV TGS1 MED24 CEP170B INSL5 SPA17 MUC16 GIMAP6 OVGP1 NYAP1 HAL TOP3B TMEM132E ATMIN C2CD3 ARF1 BCAT1 BRWD3 EFEMP2 SSC5D PPP1R16A SFRP5 HHATL ZNF484 TCEA2 PAQR9 KIR3DL1 ZBTB9 SPSB2 CHAF1A SLC2A9 SPATA31E1 MAP7D3 DAAM2 MAP3K2 SLC60A2 COL9A3 ERV3-1 PKD1L3 RSPH14 ALDH1A1 HAAO CFAP57 TACO1 MEX3C OXSM OSBPL5 PHIP SLC12A3 LSG1 OGFOD3 DENND2C CENPF CTSB KATNIP PRRC2C AMTN GGA2 ZER1 MPHOSPH8 EML6 NUTM2D TCAF2 IARS1 KLHL29 HSD17B6 APOB DSP ITPRIPL1 GPR84 VEPH1 NOD2 PNPT1 CEMIP PRDM16 NIBAN1 PKP2 ADAMTS15 NEK3 TRIM24 TSPO2 LRIT1 GUCY2D OGFR H6PD EPPK1 ATF6B C2orf78 EDC4 CHN2 CLUH PIK3C2B ANKRD10 KIF2C SNX30 OR5V1 AKR1A1 RHCE EFCAB5 TMEM25 ZBTB11 DENND6B PIK3CD C19orf44 ZNF80 APOBEC1 AHNAK IRGC ABCC9 ZFP42 UBXN11 DNAAF1 NLRX1 SI SIGLEC6 DROSHA WDR55 PTPDC1 CABYR PCNX3 OR5B3 DPYSL3 ZNF729 ABCA4 E4F1 SEC24B NEK8 ZCCHC2 DAPK3 NOL10 CCDC22 ATG2B DTWD1 TIMM50 INTS6L SH3BP4 NEXMIF VWA5B2 TAS1R3 ZBTB49 RNF220 DNMBP PDGFRA TREML4 ACP7 RANBP17 THOC6 ATP13A5 ACOX3

Column: pgen.1004772.s004.xlsx-266_133-Gene_symbol
Genes (405): E2F8 TADA3 ITIH6 ZCWPW2 CHL1 ALG3 LTK TRIM31 CERS3 SAMD14 PSRC1 AKR1C1 MYPN MARCHF1 SLC4A1AP DBH IRF2 CCDC39 MTX2 COL12A1 ELFN2 IKBKB CPXM2 C12orf57 SPPL2A SLC22A1 PLCB4 BMP6 MGA KIDINS220 ZNF212 CDHR3 USP35 SLC6A13 MFN1 KLHDC7B DDX10 SELENOO SYT7 OTOGL ARID1A TMEM254 ATF4 RNF128 NID1 RAB11A EPS15L1 PHKA2 RASL12 CLTCL1 IGSF10 CHD1 CEP290 COPS6 PRKN USP24 CYP3A5 CGNL1 MROH9 PCDH11X PGLYRP2 TJP1 DNAJB1 CPNE7 ACSM4 PCDH1 NANOS2 C3orf62 SLC25A30 SLIT3 NSG1 PCDHB7 KIF21B DSEL KATNB1 ARID2 USO1 LTBP4 PKHD1 CGN PROP1 WWTR1 SLC25A16 NEU3 PLEKHA7 TREML1 FCRL3 NOA1 CCNF PUM2 ST14 IQGAP3 KLHDC8B RAPGEF6 IPO5 DPYSL5 STAB2 CEP250 TRIM71 CNGB1 ZNF675 AUH NDRG4 METAP1D THEMIS2 MTBP IGFBP1 TSPAN11 LRIG3 MYO1C PLEKHG4B USP9X IL6ST XKR3 DOCK1 CUEDC2 UPF1 WDR7 COL4A6 ZNF45 SHE IQGAP2 ZFPL1 TRANK1 NIN SPTBN5 TBC1D2 KDM2B ZER1 VPS50 TRHDE KRABD3 KCNK5 PLG CD2AP ZKSCAN4 PSKH2 MDN1 KAT6A GORAB ARHGAP33 SPTA1 CNTN5 ACACB NPHP4 PLEKHM2 ERAP1 PCSK9 ZNF653 NSD1 FBN1 ZNF543 ZNF592 TSHZ2 GREB1 CHPF IL27RA DNAH6 NOS2 PGAP6 MCCC1 MGRN1 LETM2 ZNF793 AHNAK FANCM ADRM1 CST9L DDX11 TMEM139 GKN1 DBI PRPH2 RYR3 FAM171A1 CYB5R4 HRNR ZCWPW1 ZNF679 LRRFIP1 ZNF474 LRP2 SYT6 LDLR LCN6 IQCE TRPM3 GC PTPRJ AGMAT ERMARD ANKRD44 MAP3K19 MYL10 CEP192 ZYG11A CDK1 FOXB2 DCAF8 TBX6 GDPGP1 VPS8 DIP2C CPN1 SYNE2 FAM228A BTBD8 HEYL KIF17 SPARC TDRD6 ILKAP PAGE2 NOLC1 FAT1 CCDC74B TMEM43 PCNX1 IRS4 ERBB2 ACKR3 PTPRC INO80 LRRC66 OR7C1 PTH2R COL4A4 FAM13A FBXO40 MYL12A MUC4 GOLGA3 CDHR5 DOC2A TMEM174 TSHZ1 NUP205 SPG11 PIBF1 XBP1 SCN5A ATP5F1B EVC TBC1D9B RALYL DNAH1 LRRC14 ATP2A3 SGSM2 CHD4 SLC29A3 RTTN HIVEP3 PCDHB8 CWF19L1 NCOA7 GRM1 RINT1 PER3 STX2 APC ADHFE1 SPEM1 TRMT13 NOTCH2 PSD3 SLC2A11 ZNF28 RP1L1 BTN2A1 SECTM1 CDH3 SPARCL1 MELK DCLRE1A RBM15 IL25 GSDME GSE1 CABYR UBE3D ELOA CCDC93 GSG1 ARL11 ADAM12 UPK3A CCDC141 ATRX SNAPIN ZCCHC3 WDFY3 LAMC1 TNXB ZNF765 UNC13D ZFP69B CEP152 GPATCH8 MYOM2 HESX1 NKX2-3 ATP9B FAAH SVEP1 SNCA ZNF331 ARHGEF18 ADAMTS9 RAB11FIP1 DNAH17 GUCY2C ABCB9 SEC24B ZNF419 CTNND2 TRIM46 WDR90 DMXL1 NRAP TM6SF2 FAM149A PXYLP1 GFAP TRPV1 KIF4B KAT6B SDK1 WFS1 DAP3 WASF1 ZNF428 PRDM7 ZNF205 FAM120A MAS1 POFUT3 LTBP2 KIRREL1 PELP1 KATNA1 CACNA1A CCT3 LRWD1 DMD MGAM KRT40 ZEB1 AMPD1 PTPN14 TRIM15 BCAN CPAMD8 NFASC OR51B5 TIAM1 PDGFD CNBD2 TMEM108 CSN3 SPRR2A PLEKHJ1 PLAGL1 PLAUR AP1S3 ARHGAP40 NR3C2 PXDN LIPN IBTK ZNF318 GPR141 C9orf57 NFKB2 RAB37 PTPRH CLHC1 SIRPB2 PKP4 SI ASH1L UTRN SLC15A1 DAGLB RNF40 SPATA18 NBEAL1 TTN TNS2 IL16 IP6K1 COL6A6 OR12D3 NLGN3 SPMIP4 CRHR2 FLNC XAB2 TMX3 CFTR SPEN MYOF GALNS FAM184B UCHL1

Column: pgen.1004772.s004.xlsx-289_143-Gene_symbol
Genes (369): PADI3 SRRM1 SPHK2 TXNDC16 TMEM132C SLC6A15 MACF1 GP6 MTREX CCT6A KMT2C ACP7 REDIC1 CCDC59 LRRC4C ZC3HC1 MCM7 PCLO TACC3 SLC4A2 HAPLN4 ZNF365 DLST LMBRD2 MAP3K4 OFD1 GALC OR56B4 CSMD1 RNASEH2B AKIRIN2 TTLL10 SLC39A3 INAVA PDZRN4 CD37 CLCNKB GPKOW FAM170A COL7A1 KIF13A DAPP1 PTPRU GBP5 KRT32 GOLGA3 ESPN LCE1E SNX18 BEX2 AKR1B10 PAPLN INTS7 AMOTL2 BCDIN3D DACH2 MMRN1 ASTN1 TMEM200B UNC5A TRIM17 CEP350 SAMD9L DDX49 PCDH19 RBM23 C6 MOCOS IQGAP2 PDE1C GTF3C1 DNAAF2 CBX4 CASP7 RAD54L2 IGSF10 RAG1 PARP15 NMBR ZNF444 PROSER1 TOPBP1 AGRN PPARG SCARF2 SUGCT PLIN4 ACAN STOX1 KATNIP DUSP10 FMO4 LTBP2 WRN SPECC1L TBX4 SLC43A1 DYNC1LI2 FANCM RELN BUB1B ADGRV1 SCNN1D LCE1F RBM20 ZNF655 HTR2A OCIAD1 SRMS LIMA1 RNF11 BCL9 ZNF230 ANK1 OR6N1 CCDC14 TRAM1 PDZD7 ASIC2 RHCG ZNF211 ATAD3A CAPN6 ZIM2 BRPF1 CENPE ZNF524 CTSV COL5A1 TUT4 MYBPC3 GNL2 ADGRG4 RCN2 ANKRD24 KCTD19 ZNF814 ARHGAP23 CAMSAP1 NRK FSIP2 DTD2 SLC19A1 KCNJ3 VPS13A LRP1 SPEN MYO1G ZMYM2 TICAM1 UST DYNC2I2 TLN2 ISL2 CEP164 PLXNA1 ZSCAN21 CHD6 PPL TMPRSS12 C1orf115 KAT2A C8orf34 SLC12A2 ITIH1 RPAP1 APP ANKS3 C22orf39 MAGEB18 ACO1 SPTBN1 FIGNL2 EAF1 NAXE SLC8B1 SMG8 ARHGAP30 ROBO3 NHSL2 SBNO2 YEATS2 MIIP NHS CDKN1B GALNT16 MAEA TMEM252 ZNF234 ZMPSTE24 ZNF451 TAF1C FOXO3 TMEM255B LPA HDAC5 SRGAP2 CACNA1F CREBBP ARNT2 ITLN1 CACNG5 SIRT5 IL17REL LURAP1L BAG3 LARS1 KPNA6 ASPH MYOC TSTD1 BRD9 ZSCAN10 NCOR2 CYP2B6 NFIB RNF186 MAGI1 SLC22A25 ZNF256 INTS9 IFNAR1 PKP2 SFI1 SLC1A5 ADCY4 MRPL3 MRGPRF DLX3 RXYLT1 ARMC6 DDX59 IL17RB JMJD1C SIRT1 KIF13B ARHGDIG COL23A1 ZNF90 DAB2IP EYS IGFBP5 PAH CACNA2D1 TBX19 PRDM16 CCDC97 SARM1 TXNRD3 ANKRD26 PPP1R3F GOT1 NEK11 CYP8B1 COPE SLCO6A1 CBFA2T2 ATP2A1 CORIN PSD3 DHCR24 ZNF469 LMF2 HDAC7 BCL2 DGKE SYTL2 CPD KLHL30 RAB11FIP2 ABCA2 ECHS1 TFR2 STKLD1 CROCC PRR15L LNPEP OR6K6 MEN1 GSG1 PRKCSH IQUB ARHGEF15 WDR3 PPFIA1 FREM3 ZBTB2 MAST4 CLCN3 ANPEP LRRC40 APLP1 LDLR CNOT12 MICAL3 OR52H1 YTHDC2 CEP192 SPATA20 ZMYND15 LRRK1 HS3ST3A1 RFX3 FLG WHRN SOX7 TTLL13 ALDH16A1 IFT56 LRP1B C18orf63 PIWIL3 AHNAK IQCC SLC5A8 EP400 LPIN3 ACAD10 ALDH3A2 B4GALNT4 ALPK3 AMT FRY SLC9A8 ADAM11 PLEKHM2 EMILIN2 ACLY PIK3R5 MEFV KIAA1217 NOL8 ADAMTS1 LRRC2 PHACTR3 UEVLD LAMA5 KIAA0232 LRRIQ1 RIN1 ENO4 ARG1 TSPAN18 NPVF TMEM63A CNOT11 ERF CHD3 FAM47B AHCTF1 MBTPS1 SSTR3 CIART VWF EBF1 NPTXR C16orf96 KANK2 TAF6L ARRDC4 TBX5 A4GNT ABO SLC17A9 SLC9A1 NTN3 NEK10 MUC2 ATP13A2

Column: pgen.1004772.s004.xlsx-321_156-Gene_symbol
Genes (345): TRMT44 FKRP DQX1 SIDT2 ZFP28 CYP4A11 WNT10A ARID1A XPC C8orf33 SYDE2 TRIM16 KRT84 MAPDA ESCO1 BRAF TSHR POU2F1 LAMA4 USP5 TSPAN32 NSUN6 FBXO44 RTN1 NFKB2 PLOD2 LRRC31 CDHR2 GPR26 N4BP1 SP4 FLG ABCG8 PRDM2 KLHL36 POLR2A GLDN GUCY2C MLKL UACA TICRR SH3BP4 PHPT1 ZNF266 RPUSD3 KRT6B AADACL3 ROS1 RMND5B FN1 MMP21 FRZB STARD9 MUC6 MYH14 MED16 RESP18 PIGF SPEG CRB3 HADHA RETREG1 NHERF1 PKP4 ENPP7 TLN2 MLST8 MLC1 TRIM33 PFAS SLC2A14 AMBP KPRP ALDH5A1 PDE10A ST6GALNAC5 BDKRB1 ACOX2 ISCU TRIM8 ABTB3 IL36R ZW10 PRKAR2B ATXN2 LRRC8E MYO16 CFTR HECTD1 LRRN4 PCNT FBXO9 ZNF837 SHF LRIG1 CDC42BPB KIF5B CEP295 ATP2B3 ASB10 TCL1A TGM5 PNMA8A OVOL1 LCE5A EFCAB3 SCAPER GGA3 BPIFA1 ADAMTS3 ICE1 ZNF786 NINL GPR148 FILIP1 ANK3 TRPV4 PSMC6 SLFN12L CYP3A7-CYP3A51P KIAA1549L KLRD1 GATAD2A ZNF687 RHAG MYSM1 FAM184A ZNF606 SERPINA7 DPH1 ZNF33A PALD1 PTPRS PHLPP1 HECW2 HSPG2 MYT1 UNC45B NUMA1 KCNK7 NEDD1 CLMB NFS1 CLIP3 ESPNL USH1C ZNF610 ANO5 SCML2 COLGALT1 EIF2B5 TSHZ3 TBCD GRHL1 GRM8 ATP6V0A1 CHTF8 FGD4 MEGF6 DNAH17 CSF1R MAPK9 FOLR3 MC2R C3 DECR1 EXTL1 LCMT1 SAGE1 CHP1 LRPPRC MSRB2 DCLRE1A MEFV OR52B4 CCN6 PKD1L3 ATP11A RECQL4 CYP4F11 FYTTD1 NUCLEOLIN CAMKV BRIP1 C19orf12 VEPH1 DZIP3 PIEZO1 CEP250 SEC16B ATG2A XKR8 USF2 PAFAH1B3 CTH TASOR IMPG2 LAMA3 BSN TMEM175 GFI1B BTN2A1 SLFN11 PAXIP1 RUBCN ARHGAP9 NAGLU FEZ2 TMC8 TG IFT140 CHGB FAM171B PPL EPB42 ZNF622 DNAH12 CFDP1 GPR173 GALNT9 ABCG2 RUBCNL SNX25 SPTB INKA1 GMPPA TUBB4A PRRC2C DLX5 IGFN1 CHD7 MGAT3 DOP1B NUP188 SPOP TRABD2B MYOD1 SPAG5 ENPEP ITPR2 VWA2 ANO1 FSCN2 PLXNB1 C9orf50 NFE2L1 TAOK1 OPTC GCNT1 NCCRP1 GEMIN4 DHRS2 ZNF467 YIPF3 SETDB1 SUPT20HL2 IFNGR1 CADM1 TMEM87A ANKRD13A CPSF1 TUBGCP6 RHCG SZT2 PRDM16 GALNT2 CPAMD8 WIPF3 OR4A16 STK17B TBX15 ZNF785 CAMSAP3 CRLS1 PLD3 ARPP21 TMT1B CD59 MGAM FOXN3 GRHL3 ZEB1 ITGA1 DNTTIP2 SLC22A11 KRT33A TTN ZNF136 ZMIZ1 AGO1 ATG4B ITGAM CD109 KRTAP19-4 CTDSPL ANKZF1 SCAND1 USP19 CCIN PLG PHF11 ZNF556 PAPLN CSTA CPPED1 ATP7B PLEC ODAD3 LIPK PAXBP1 MYOM2 DNAJC18 TMEM198 ANXA1 CUX2 TAS2R16 GEMIN5 DNAJC14 PAPOLG FGF3 FASN SPTLC2 MICALL1 RIN2 SEC24D CDCP2 SPTBN1 PLCB2 BUB1 PCNX3 ABLIM2 BICDL2 NMRK1 ZFC3H1 ZFPM1 VPS13B PORCN CELSR1 PFKFB2 LILRA2 MERTK MYH6 JPT1 CCDC9 NIN

Column: pgen.1004772.s004.xlsx-341_162-Gene_symbol
Genes (394): UBR4 DLL1 MADD DOCK8 KCNN1 SPTB HPS5 CDC45 TCOF1 PRMT5 CSF2RB CEP295 DOHH ODF1 NTN4 LZTS2 AUTS2 CD4 IGDCC4 GRM3 CLEC2B KLHL2 TPCN1 SMYD5 PCNX1 SCYL1 SLC25A2 FASTKD2 SMG7 ELK4 PRORP ABCA7 BASP1 TRIM71 GJC2 PIGQ FADS3 CCDC190 SEL1L3 DHRS7 TTC14 CNTROB LRRC4C ABHD12B ADAMTS20 PTCHD3 SIX5 PRKCQ PPRC1 CYTH4 NLRP9 SKAP2 FCGBP ZNF160 NAGPA STKLD1 MPHOSPH9 C1orf116 INF2 LRWD1 CNTN3 ZNF207 LRRC61 TMEM132D SIRAL2 NOL8 DENND4C DNAH17 PWWP2A TTI1 SCAF4 DCHS2 PAPPA SDHAF3 ALOX15B IGSF10 MYO1E CEP95 HDAC10 DIP2C CPAMD8 SYN3 NOTCH1 AGRN SP4 NQO1 PCK1 ARHGAP23 RNF213 IRS1 FAM178B FGF4 PIGA SYT9 PEX10 ESYT2 CREB3L2 ESPNL TLR4 ANKRD33B C10orf90 TMEM201 KRT4 NUP98 RANBP9 OR6T1 BBS10 GLRB SLIT3 CHRNB4 CUL7 MMP21 KATNIP TBR1 C7orf25 SPATA31G1 ADAM11 FREM1 KRT77 RET PIEZO1 CRTC1 PEX11G ZNF438 INVS FCHSD1 TCTN2 UXS1 KIAA0319 UNC5C TMEM80 GSR DNAH12 DOCK9 RBM23 CAMK4 SPATA20 ADAMTS18 SARS2 PPP4R3B PTPRT HARS2 PITPNM3 NFATC1 CBY3 LCE1F SDSL HCAR3 TET3 ALDH8A1 KDM5A AGT PRKACG KCNJ4 VWDE ADCY9 NWD1 ARHGAP21 ADCYAP1R1 CAMK2D MATN4 ATP5F1C SVEP1 PRKAB1 SETD6 SDC3 MAPRE2 PKD1 MARCHF8 TADA2B HEATR6 CABP4 ASTN2 ABCA13 EML1 PC SIX3 C2orf42 KCNT1 ANKS3 MEGF11 APBA3 ZNF180 ABCC4 ZNF155 SYNJ1 FAM76B RPUSD1 ZP3 PCYOX1 ZNF786 ZNF280A OR2T34 OLFML3 ATP10A NUP107 SAMD15 FCRL6 CYB5R3 MET GHSR BDH1 ZNF598 CYP11B2 PARP12 PRG2 MYH15 SLC36A2 IRS2 CXCL1 OR5D18 MYO18A GTF2F1 FBN1 THBS3 LRIG1 URB1 EPX RNF208 TECPR2 PDSS2 POLQ DDX60 PCNX2 ABCA9 TCIRG1 SLFN12 PDE3A MUCL1 SMG9 BTBD7 ZNF24 MICA CASP2 DZIP3 GFRAL KIF20B SUSD4 ZNF837 FMOD ARHGEF40 KLHL25 FCRL2 PHAX BIRC2 TAFA3 ABCA8 KCNS1 CELA2B ZFTA PTPN9 DLX3 CDH22 TRIM28 OTUD1 SEH1L CLIC5 ST18 BICRAL ESS2 MEFV ZFP90 FBLN2 CCDC27 GEMIN2 TRPM6 CRYBG3 THADA RASSF2 TTLL10 DACT3 IQUB KCNK18 THSD4 HSPB7 NPFFR2 ASPM PREP CFAP69 ICA1L ARFGEF1 SLC6A7 PHYH PCLO COL3A1 FAM24A MYH13 LRTM3 TMPRSS2 ARHGEF17 STARD9 TECTA MFHAS1 ANGEL2 FAM149A GPLD1 FHOD3 CTSG ATM DPP9 RYR1 CASR SLC2A3 DMPK ADISSP FCRL4 CIROZ RANGAP1 ALOXE3 PELI3 KNOP1 ZCCHC8 TNIK SMOX OR10C1 DNAJC21 WDR91 MAGI2 XPA PTGIR SPEN TRMT44 TTC28 TOMM40L CNGB1 PLCG2 KRTAP25-1 OR4C16 TSKS DYTN MYBPHL VPS35L ELMOD2 CASP8AP2 MXRA5 HELB KLK1 SCN7A TMEM70 TRIB3 LSM7 CD3D PKP3 CLMP CAMK1D H6PD CRCP TTLL2 NRDC MKI67 HIVEP1 PHLDA2 SMPDL3B KIF7 VPS13B IL33 ACACB RIGI ASRGL1 CR2 LRATD1 AJM1 EMILIN3 MRO GLT6D1 GRID1 PER3 TRAF3IP3 FANCG LTBP3 GDF15 ITGB4 SLITRK3 GON4L MUC2 POLR1B EAF1 RNF10 TDRD3 PSMF1 SIN3B GSK3A GABRQ FAM194C CEP104 PIP4P1 GRID2IP SLC38A7 DOCK6 CAPN12 ZNF765 GIT2 MAPK8IP3 SCYL2
